Source: Rummagene, which extracts columns of genes from supplementary tables. Genes are given as human symbols even where the study used another organism, and not in the table's order.

Genes (15): ADAM12, ADAM19, ADAMTS3, CCN2, EGF, ERF, ETS1, FOSL1, IL11, IL6, MMP2, OLFM4, VEGFA, YAP1, ZEB1
Column: fcimb-13-1208302.pdf-7-Name; fcimb-13-1208302.nxml--Name
Caption: Supporting this hypothesis are recent reports of Chlamydia-infected epithelial cells exhibiting pro-fibrotic phenotypes ( **Table 1**)  Fibrosis and EMT-associated molecules induced in host epithelial cells by C. trachomatis infectionIL-6IL-8IL-11VEGFCTGFEGFmiR-9miR-15amiR-16miR-22ZEB1ERFETS1YAPFRA1MAPKERKα-SMAOLFM4FibronectinCollagen ICollagen IIIMMP2ADAM12ADAM19ADAMTS3

Paper: PMC10230099
